Paper: PMC7942191
Source: Rummagene, which extracts columns of genes from supplementary tables. Genes are given as human symbols even where the study used another organism, and not in the table's order.

Column: main.nxml--Variable
Caption: index is, therefore, a good indicator of the government's response to the current crisis. **Table 2**  Descriptive statistics of categorical variablesC1C2C3C4C5C6C7C8
Genes (6): C4A, C7, C6, C5, C2, C3
